Paper: PMC7799361
Source: Rummagene, which extracts columns of genes from supplementary tables. Genes are given as human symbols even where the study used another organism, and not in the table's order.

Column: EMMM-13-e12724-s005.xlsx-gliosis-Column1
Caption: Dataset EV3  Click here for additional data file
Genes (49): MT1E, SLC1A2, AKAP12, CP, ALDH1L1, TUBB6, A2M, B2M, CHI3L1, SOX9, GBP3, CD44, ANXA2, CCN2, GADD45B, CD109, KLF5, GCNT2, IER3, TAPBP, CRISPLD2, ZFP36L1, OLFM1, PTGS2, GFAP, HSPB1, GDF15, GBP2, SRGN, B3GNT5, HMOX1, VIM, SERPING1, SLC39A14, CRYAB, SORBS1, PSMB8, GSR, S1PR3, HMGA1, ASNS, ICAM1, SPHK1, TNFRSF12A, TSPAN4, MT2A, EMP1, ANXA3, FKBP5
